Gene lists read by software from the paper's tables and supplementary files (Rummagene). Names were converted to human gene symbols, whatever the organism studied; row order is not kept.

Genes (5): F2, ATP5PF, F3, F5, F7
Column: sensors-19-04562.nxml--Sample
Caption: described schema in order to detect fat content changes. Their compositions are shown in **Table 1**  Milk samples used in the experimentF1F2F3F4F5F6F7

Paper: PMC6832894
